Paper: PMC9406723
Source: Rummagene, which extracts columns of genes from supplementary tables. Genes are given as human symbols even where the study used another organism, and not in the table's order.

Column: cells-11-02491.nxml--Gene
Caption: highly enriched in EVs_D28-35 compared with that in EVs_D0 (Table 2, Table 3 and **Table 4**)  The expression/level ratio of selected proteins involved in ECM remodeling in EVs_D28-35 compared with that in EVs_D0LAMB2EMILIN1LAMB1FBLN2NID2LAMA4PCOLCECOL6A3
Genes (7): TBP, RUNX2, ADIPOQ, BGLAP, COL1A1, SPP1, GAPDH

Column: cells-11-02491.nxml--Gene_Names
Genes (8): LAMB1, LAMB2, FBLN2, NID2, LAMA4, COL6A3, EMILIN1, PCOLCE
